Paper: PMC5295240
Gene lists read by software from the paper's tables and supplementary files (Rummagene). Names were converted to human gene symbols, whatever the organism studied; row order is not kept.

Column: marinedrugs-15-00020.nxml--Unnamed_1
Caption: of 166 were significantly altered by tachyplesin I treatment. Among them, 55 were up-regulated (**Table 2**)  List of proteins with altered expression in U251 gliomaspheres after treatment of tachyplesin I using dimethyl labeling quantitative proteomic analysisGene NameForwardSPP1ITGB3EPS8MCM5DKK1MCM4NUSAP1DHFRTOP2AMKI67TFRCAIM1ECE1SYNJ2KIF11DSTUPP1IGFBP5RRM2CD70MDKHMGCS1DCLK1MCM7PODXLMCM2LPLVSNL1MCM6GPC1TACC3TNCPLATGATMSERPINE1LMCD1TYMSITGA3ANLNANXA2MACF1TPM4ACTN4TRIM9LDLRSDCBPTFTENM2NESTHY1NEFLCLSTN1ECI2PTPRELRRC16AThe 111 Down-Regulated Proteins Expressed Less Than 0.5 Folds (<1% FDR)OASLOAS2MX1IFI44LIFI44CASP1BTN3A2INSMX2PARP10ISG15TAP1IFIT3IFIT2IFIT1KRT10DDX58BLOC1S1TRIM21OAS3SLC4A4TAPBPKRT1DTX3LTAP2GBP1KRT9AGTRAPPARP9HLA-BIRF9C19orf66NT5ESTAT1KRT2SP100B2MALBBANF1IFIT5ERAP2HLA-ANDRG1STAT2HLA-EATP6V0CUCHL3EPN2DBISP110TCEAL3LGALS3BPUBE2L6SMYD2TREX1AK4FAM96BDPP7PMLAGAEPHA2SERPINI1PAPSS2IDUAGLASGSHGAACHSY3ACP5PSMB8SPTBN2PGM2L1SAMD9LCSTBLGMNCPQCTSANAGAENO2GALNSKCTD12GOLIM4NMRK1RNASET2TUBB2BMTAPNAGLUTXNIPBCAR3GUSBPGK1H6PDCSRP1CPVLNNMTEXTL3VLDLRMMP14OSTF1AKAP2SIAEMRC2IDSCNTNAP1AKR1C3AMDHD2MANBASH3BP5LLRP1ATF7IPVPS29
Genes (22): ANXA5 ARHGDIA CERT1 CKAP2 ECE1 EEF1G EEF2 ENO1 EPS15 EZR GNAQ GSTP1 MSH2 P4HA1 PGK1 PHGDH PPIA RPSA SESN3 SLC25A3 TPI1 VIM

Column: marinedrugs-15-00020.nxml--The_55_Up-Regulated_Proteins_Expressed_More_Than_2_Folds_1_FDR
Genes (165): ACP5 ACTN4 AGA AGTRAP AK4 AKR1C3 ALB AMDHD2 ANLN ANXA2 ATF7IP ATP6V0C B2M BANF1 BCAR3 BLOC1S1 BTN3A2 CARMIL1 CASP1 CD70 CHSY3 CIAO2B CLSTN1 CNTNAP1 CPQ CPVL CSRP1 CSTB CTSA DBI DCLK1 DHFR DKK1 DPP7 DST DTX3L ECE1 ECI2 ENO2 EPHA2 EPN2 EPS8 ERAP2 EXTL3 GAA GALNS GATM GBP1 GLA GOLIM4 GPC1 GUSB H6PD HLA-A HLA-B HLA-E HMGCS1 IDS IDUA IFI44 IFI44L IFIT1 IFIT2 IFIT3 IFIT5 IGFBP5 INS IRF9 ISG15 ITGA3 ITGB3 KCTD12 KIF11 KRT1 KRT10 KRT2 KRT9 LDLR LGALS3BP LGMN LMCD1 LPL LRP1 MACF1 MANBA MCM2 MCM4 MCM5 MCM6 MCM7 MDK MKI67 MMP14 MRC2 MTAP MX1 MX2 NAGA NAGLU NDRG1 NEFL NES NMRK1 NNMT NT5E NUSAP1 OAS2 OAS3 OASL OSTF1 PALM2AKAP2 PAPSS2 PARP10 PARP9 PGK1 PGM2L1 PLAT PML PODXL PSMB8 PTPRE RIGI RNASET2 RRM2 SAMD9L SDCBP SERPINE1 SERPINI1 SGSH SH3BP5L SHFL SIAE SLC4A4 SMYD2 SP100 SP110 SPP1 SPTBN2 STAT1 STAT2 SYNJ2 TACC3 TAP1 TAP2 TAPBP TCEAL3 TENM2 TF TFRC THY1 TNC TOP2A TPM4 TREX1 TRIM21 TRIM9 TUBB2B TXNIP TYMS UBE2L6 UCHL3 UPP1 VLDLR VPS29 VSNL1
